Paper: PMC12781189
Source: Rummagene, which extracts columns of genes from supplementary tables. Genes are given as human symbols even where the study used another organism, and not in the table's order.

Column: UEG2-14-e70156-s005.docx-0-Gene_protein
Genes (28): ANKS4B, ATP6V1B2, ATP8B1, CDHR5, CLCA1, CLIC4, DBN1, EPCAM, EPS8, FABP2, IQGAP2, KRT20, KRT8, MAPRE3, MSN, MYO1A, MYO1B, MYO1D, MYO1F, NHERF1, PLS1, S100P, SLC26A2, SPTAN1, TPM2, TPM3, USH1C, VIL1
